Paper: PMC8710082 (part 5 of 5)
Source: Rummagene, which extracts columns of genes from supplementary tables. Genes are given as human symbols even where the study used another organism, and not in the table's order.

Column: NIHMS1753345-supplement-MMC4.xlsx-Table_S15-Unnamed_1
Caption: 3. We presented the significant DMPs ranked by p-value with their annotated genes in **Tables S2**
Genes (1193): ETNK2, ZMIZ2, RBM20, STK31, FDFT1, ARHGAP44, EPPK1, RPL13, GRID2, CCDC150, MTRFR, PRPF8, PPP1R14B, EIF4G1, PCYT1A, PRTN3, GSE1, RPL31, SAMD14, MIER3, GTF2F2, ABHD12, POLD2, KCNK6, CASKIN2, VWC2, ITGB1BP1, CHD1L, EME2, NPHP4, GPR62, ZNF311, ALOX5, STIM2, MYOF, KDM8, SIGLEC10, ADAM12, CAMSAP2, MOB3A, SLC38A10, THEMIS, SLC43A1, ITGA2B, DNAH11, PTBP3, TMC6, PPM1G, FERMT2, B4GALT6, DCAF12, PRSS48, CPLX1, ANKRD52, ATP8B3, SREBF1, DUSP29, MIER1, CHADL, NPY2R, ZNF836, C19orf38, RHPN1, FICD, UBE2C, MDH2, ASIC4, ENTPD7, PITPNC1, DCT, MATN1, HSD17B8, NTRK1, EGLN2, TMEM168, SSBP3, RBPMS, TMCC2, FGFR2, YIPF5, KCTD12, OLFM1, EPB41, CPPED1, MRPL16, BANK1, LRRC75A, PPP1R12B, SLC25A4, CENPP, LRRC61, CARS1, COPS7B, ATRN, TRPC7, ZNF510, FLRT2, MVP, MRM3, GALNT10, ARHGAP24, ALDH3B1, TP53BP2, IQCF5, VTCN1, PLEKHA7, ROMO1, CAMKK2, FGFBP3, SLC22A8, IFNLR1, PRDX5, CNMD, OXNAD1, PDE4D, SLC61A1, FSTL5, KIRREL3, LGALS8, WNT8B, CAMTA1, IL32, CENATAC, FAM53B, PLAAT5, RPL3, ZNF20, ISOC1, PPP1R9B, DYNC2LI1, SOX21, CZIB, LIX1L, FCHSD2, GDF7, LDLR, MAP3K6, SLC35B2, SPC24, TUBGCP6, MTUS1, DNMT1, CDKN1C, SURF1, PAXX, SIGLEC14, TMEM181, HNRNPR, SPTBN1, SARM1, PLEKHN1, CPSF1, MTHFSD, LINS1, PTBP2, RAPGEF6, ADARB2, RBFOX3, NPPC, TMCC1, SLC11A2, SPART, THRA, NFIB, NTM, POLI, ADAMTS16, MOSPD3, BAIAP3, NIPSNAP2, PCBP3, RPS6KA4, ITSN2, SLC6A9, SCT, XYLB, SPRED2, PWP2, MTHFS, OR5AN1, FARP1, SLC8A1, ZDHHC22, ZNF334, FEZ2, CUTA, NEDD4L, ZNF491, REEP3, PDE2A, SPSB2, ASTL, UBR4, WNT7B, NIPAL3, MYCBP2, VWA5B1, SMARCA2, PRDM12, KIF23, GNA11, APOC2, KANK1, P2RX7, LRRC8A, SLC16A11, NFE2L1, LIF, PRR5, MAD1L1, SNTG1, CA9, HEATR9, CDC42SE2, TLR1, UBE4B, NAALADL1, MANBA, CD79B, OR8U8, POLR2G, TAGLN3, PAX5, FGFR3, ADAMTS9, POU2F2, SMPD2, SSU72, CTDP1, DDIT4, PRDM1, LDAF1, PITPNM2, WHR1, MXD1, EPHB1, EPHX3, PRRC1, PIK3IP1, S100A10, PTGER1, SKIC2, FGF17, PCDH17, ENKUR, ODAD4, MTRES1, LLGL2, ZAR1L, SIM2, PLEKHG4B, VIPAS39, ITGA6, GNA14, ATXN7L1, THAP9, GABRA5, LMO2, GABRG3, HSD11B1L, RERE, DRAXIN, DOCK1, MYO9A, CCDC57, NBEA, IKBKB, KRT222, GPATCH2, RGS12, ROPN1L, LTA, STK32A, TASOR2, FOXI2, TAF12, DLX4, INPP4A, AHNAK, KCNH6, AP2A2, PODNL1, NPC2, ADAMTS14, NTNG1, ZBTB46, GPR132, FAM193B, TCAP, ACVR1, CLEC3B, HDLBP, NPAP1, EPHB6, ZNF398, FYRD1, SOAT1, GRHL3, GDF3, F13A1, STUB1, ICAM4, TMIE, HOXA10, RNF166, PLEKHA5, RCE1, SYT5, RPS12, DDX60L, TTC23, NR1I2, LSM14B, ZNF419, BAHCC1, SELENOP, PGD, EXT1, SARNP, ALDH1B1, PRKAB1, MOB3B, RICTOR, ZNF324, ADM, PRPF3, NICOL1, G2E3, SMO, HPSE2, BDH1, PARD3, DDX19A, SETD1B, DCPH1, MYOM2, DEPTOR, SPCS3, ZNF570, MORN2, TNF, SAP130, RTBDN, TMEM134, RWDD1, TGFA, LRP10, RAB1B, TSSC4, FOS, MTHFD2, F5, C2orf76, TCHH, KLF10, TRPV3, ULBP3, ST3GAL4, ZNF282, TCHP, TMEM107, RPN1, NT5C1A, ZNF18, PUS1, ETV7, SPRED3, CDADC1, TBX18, ARMH4, UBE3C, VAV2, PNPLA1, C9orf50, CAVIN2, LRRC3, APLP1, ZNF211, GPR17, CREB1, WNT3A, HHIP, ZNF790, NRXN2, CHAMP1, KIF3C, PPA2, CHST3, DIABLO, RCAN1, TMEM163, EN1, EYA4, PALM2AKAP2, MAGEL2, UBB, XXYLT1, LY9, B3GALNT2, NXPH4, RBP7, IL17RD, IKZF4, ZNF521, LINGO3, FBXO21, IFIT3, P3H4, ANO4, DGCR2, EIF4EBP1, CDH23, RRAD, SYNJ1, FBXL22, VSTM4, NDUFC2, VMO1, SYDE2, COXFA4L2, AKAP12, KCNQ4, TACC2, VWA5B2, ZNF227, ADAM10, ADPRS, CATSPERD, FBLN7, DIXDC1, PRRT1, ZC3HC1, TMCO4, ANK1, SUCLG2, SLC25A37, AHR, CA8, VMP1, HHIPL1, QPCTL, NAP1L4, CHLSN, PALS1, RAB3C, ABHD6, UMODL1, EFCAB10, KRTAP19-8, TLX1, ZNF347, ATP5F1E, MRPS18A, SLC39A11, MRPS14, ZBED4, TMEM179, MNMIP1, GPR135, TBX3, DLG4, NCK2, CIMAP3, EPB41L1, TMEM165, GCAT, MAB21L2, GEMIN5, OR2A14, GABBR2, MYADM, NEFH, PLEC, OR5A1, SORBS1, NYAP1, VPS33A, HRK, GLRX, CRTC3, DSCC1, DNM2, SLC6A4, SNX29, NOS1AP, EIF5B, MGLL, KSR1, TNR, DMXL1, MGAT3, FOXRED1, MECOM, ZNF35, HSPA9, OR5AS1, NPTX2, ABCA2, ARAP3, ATP2A3, KCNE3, ZSWIM5, VAPA, FGF12, SLBP, RBPJ, ITPKB, CRISPLD2, DCUN1D2, HNF4A, PIP5K1B, UBTD1, CTSG, PTP4A1, ETFBKMT, TEX29, KNOP1, PPP1R14D, KIAA0319L, MPND, HTRA4, DHDDS, GATAD2A, PIANP, RAVER1, GLMP, CIRBP, KCNAB2, SH3TC2, APOC3, CD59, KIAA0040, SLX4IP, FAM184A, PTPN13, LAMB1, FOXD1, SAYSD1, TMEM53, ZNF426, MYF6, NHERF2, H2AC6, TSN, WNT5B, HNRNPUL2, TBC1D5, TCN2, BCL2L11, SET, GADL1, IL34, RAB11FIP3, GNPAT, CEP63, FAM124B, TMEM59L, CCDC24, TRHR, TMEM94, SGSM3, HMX2, UBXN6, CRTC1, PHLDA2, VASN, FOXJ1, SEMA5B, TBATA, CDC42BPB, TRIP10, B9D1, KIF3A, TNP1, PARD3B, NRXN1, SLC25A44, PRELP, SNX30, BAZ2B, CTNND2, FOXH1, MB21D2, NHLH1, MYO18A, LONRF1, ADAMTS2, PPFIA3, CD8A, FRMD4A, SGK1, NR4A1, ERBB3, DMRT2, C10orf90, LHX6, ADORA2A, PHETA2, TNNI1, NPBWR2, LAMP5, ZNF324B, ADCY8, RPLP0, TRIM72, CIMIP6, F2R, PRDM10, IQGAP2, TREML2, VPS13D, PADI2, EPG5, SCNN1G, PREPL, TRIM2, SLC34A1, AKAP8, RIMBP2, DMRTA2, ERC2, MSH5, FAABTP, HACL1, JAK3, MAG, KCNC4, SLC27A2, SUFU, HNRNPM, TMEM44, TANGO6, SFSWAP, SENP2, OR4F15, TIAM1, AP1B1, PKD1, VCP, CAPN1, RNF207, CFD, HTR3A, EREG, KLHDC7B, ADGRD1, PRKCE, NRCAM, RPP38, CBX2, FBRSL1, CCDC88B, DCAF10, AGGF1, EIF3H, CATSPERZ, COL18A1, TTC21B, PRRC2A, ZBTB20, CADPS2, EPHA2, IFT88, SRF, NEUROD2, NOA1, RNF187, NUDCD3, RTN2, CAMLG, SHB, IPO5, XKR7, RIMS1, NAV2, AGO2, LDLRAD4, FAM171A1, MROH1, VPS28, PLD3, NFIA, IHO1, KLHDC4, ROBO1, HMMR, SIN3A, CPEB1, PPP2R2C, ZNF132, CCDC81, GABPB1, TP73, HLA-E, ELMO3, TSNARE1, STX8, RRS1, CACHD1, SMYD3, DRG2, TBR1, CLGN, ADGRA2, NFIX, INTS5, POLE, SLC25A19, SLC7A11, DSCAML1, TNXB, LRRC43, DLL4, LXN, ASPH, NMRAL1, SFTPB, NCK1, CSPG5, CCDC148, NOP56, RTN1, ZFP30, PLEKHO1, LMNB2, ADAM17, PILRB, GTSE1, C12orf43, CCL28, RNASEH2C, PEBP1, SEC61A1, BMPR2, CDK6, CCDC13, ZMIZ1, SNX9, ADAMTSL4, KCTD6, ARHGAP29, USP14, HYLS1, VWC2L, CACNA1C, MAP2K7, DDX42, RARA, PKN2, SLITRK6, PIGM, HUNK, CSTPP1, CCDC40, TNFRSF18, TOMM20, CRIM1, SLC12A4, OSR2, BCL11B, CTIF, SLC16A5, SHPK, KLKB1, TMEM14C, SRGN, GLI1, SNPH, MACIR, GGT1, ETFA, ALDOA, PPT2, B3GLCT, ZNF177, SFRP2, KIF18A, PTCHD4, FAR1, ANP32B, UBE2E2, FAM20B, FES, CCNF, ATG16L1, CALN1, LOXHD1, PI4KA, IL25, EBF3, RPAP2, DIMT1, GSDMD, GSC, PLA2G15, PLBD1, PCSK6, SHANK2, RXRA, ARFGAP1, KLK11, CHST1, SPEN, SLC12A5, PPP4R3A, SPTBN4, TICAM1, PAIP1, ELAVL3, EPC1, TBK1, DOCK3, PTK2B, SOCS2, MSLN, AMOTL2, RNF146, OTOP3, AKAP5, ITFG1, CLDN7, WDR43, PSMB1, MORN4, VPS16, ACTR2, LHX2, FOXD2, KXD1, MRPL12, SSTR1, USP7, KLHDC8A, PALM, GNG7, GRIN2D, CKAP5, COL12A1, TUFT1, COL11A2, SCD5, RSPH6A, DEDD2, HOXC4, HIRIP3, PDIA5, HDAC10, TBCD, TMEM161B, DRC9, SDK1, RASD2, CLYBL, PIK3CD, CSNK1D, CARS2, AXIN1, ATP6V0A1, GFER, PSMB10, UNC119B, YARS2, RNF220, FBLN2, PRMT3, CORO2B, MEIS2, HHEX, HAGHL, CALM2, ZNF484, ABHD17A, TNRC6A, PTPN2, GLI2, LTK, UBL3, TMEM120B, NLE1, RCBTB1, SNX24, CALHM1, EHD4, ABCC8, ANKRD17, UGGT2, CMSS1, ZNF467, RASGEF1C, RO60, CTNNA1, PAX6, SV2C, EPHB2, NDUFAF8, SPRING1, SLC75A1, NUSAP1, EEF1D, PIP4K2A, MRPL45, ADCY6, AUTS2, MYORG, SUMO3, SRCIN1, RHBDF2, STK39, WDFY4, ZFPM1, PXMP4, ZFP64, BCLAF1, ATP4A, NUCLEOLIN, TSPAN4, MAP6D1, BRINP2, STARD7, NDEL1, ABLIM1, IFT22, GNAS, AJAP1, RBM4B, DIPK2A, LRRC26, NSUN6, GRIK4, CLASRP, KCNQ1, MMAB, RPP25, FGGY, CMIP, FZD7, ADSS2, PSMA1, SLK, TYW5, BCL2L2, BAIAP2, SOWAHB, RIMS2, SESN1, PEX6, CPNE1, ZNF501, FBXW9, SERPINI1, SMARCA4, PTPRU, AFTPH, PPFIBP2, EOMES, ALKAL2, CLBA1, ING5, DKK1, ORC3, GRP, TMEM127, NOTCH1, STK32C, TSPAN31, LSP1, TBC1D8, KCTD21, ZNF527, MORN1, ABLIM3, KIF5A, PDGFA, VWA1, FER, EBNA1BP2, PRKACA, SLC6A18, RBFOX1, PLEKHG3, TOMM5, ACOX1, UBE2E1, COX16, ADAMTS18, TMEM108, NPRL2, TRIM52, KIAA0513, RGL2, PTGIS, ACOXL, PERM1, CYTH1, WDR86, CNTFR, PRR7, PRKAR1B, ILF3, PANK4, PIN1, HTATIP2, STAT3, KCNA2, MUC5B, ATOSA, ZNF552, ATP5MG, ZFYVE28, FEV, SLC6A13, KCNC2, INPP5D, CHRNA9, WBP2, CTU1, LYN, FBXO32, CNTN5, GPRC5B, CLK2, TSEN54, TM9SF3, VIPR2, MICA, MEA1, TLCD1, SLC35E4, SIRT2, CCDC86, ERBB4, KLF15, AK7, NEURL3, SMG7, DNAAF11, SLC26A2, INPP5A, HERC6, GOLGA7B, QTGAL, PTDSS2, ZBTB17, GLI3, NR3C2, VPS9D1, ZNF532, KRT37, ST14, CHAT, SH3BP2, MYOZ1, DPAGT1, ST3GAL2, DENND1C, UBL5, ADGRB3, TBX15, CEBPG, PFKFB3, MON1B, TXNDC11, SSMEM1, SLC45A1, RORA, LNX1, MPZL3, CSE1L, KIF16B, LRRC73, RABGAP1L, REC114, WDR31, SNRPD1, KDM5A, LRRC4, PANX2, BMP4, ZNF7, HIGD1C, TBPL1, YTHDF3, SLC17A8, NAXE, TRIM5, COL4A1, COL19A1, CHODL, ANKAR, C8orf76, EIF2B2, IFT140, RHOD, SQSTM1, LARS2, PET117, SECTM1, SLC33A1, ORAI3, PHACTR1, RC3H1, ATP11A, LAMTOR4, MCM10, SIX3, WNT5A, GET4, CPA1, AP5Z1, KEAP1, NGEF, CLIC3, ATL1, MROH6, FAM110B, GJD2, MAF, PPP1R1B, DYNC1H1, COL9A3, NAGPA, PUM1, SPG21, ZNF763, ZNF622, DNAJC17, PTPRN2, HOXD12, DLST, TMEM11, PIRT, SHC1, UBE2D1, CA7, SP6, RAP1GAP2, HIPK2, LRIG1, USP1, TNS3, GFAP, COPS3, LPL, HTRA3, H2AC25, ZNF14, ARHGEF17, ZNF133, PAXBP1, LUC7L2, LRP1, BCAS4, IRF2, INSR, CHN2, CRACR2B, CDH1, LYSET, SAMHD1, MRGPRF, INSYN1, RGS9, SMAD6, HSPA1L, IGFBP5, C6orf132, TRPM5, ITIH1, MCF2L, CDK5R1, CYSTM1, ISM2, GUCA1A, KLC2, MAP2, RPTOR, MLPH, TBC1D9, DIS3, RAB5IF, BAG6, IGF2BP2, CEP95, BCAR1, PRR3, XKR6, EEF1AKMT1, FUT9, GPATCH4, DCAF7, RAB34, HBG2, INPP5F
